Source: Rummagene, which extracts columns of genes from supplementary tables. Genes are given as human symbols even where the study used another organism, and not in the table's order.

Genes (425): ABCA3 ABCG1 ABLIM2 ACKR2 ACKR3 ADAM19 ADAMTS6 ADCY1 ADGRG6 ADGRL1 ADM2 ADORA1 ADRA1D AFAP1 AFAP1L2 AFF2 AFF3 AIF1L AJUBA AKT3 ALPL ANGPTL4 ANKRD24 ANO1 ANXA6 AOX1 APCDD1 APLN APLP1 APOB AR ARHGAP6 ARHGEF2 ARK2C ARL4C ARMC9 ARRDC2 ARRDC4 ARVCF ASB1 ASF1B ASPHD2 ATP6V0E2 ATXN1 AVPI1 AZIN2 B4GALNT3 B9D1 BACH2 BBC3 BCAM BDKRB2 BGN BIRC5 BRSK1 BTBD19 C11orf87 C1QTNF1 C3orf80 CADM3 CAMK1D CAMK2A CARD10 CCDC85C CCN4 CCPG1 CD34 CD82 CD83 CDC42EP2 CDCA8 CDK18 CEACAM19 CEBPA CELSR1 CELSR2 CENPF CENPI CERS4 CHAC1 CHRD CHST6 CIB2 CIT CLDN4 CLEC3B CLSPN CNNM4 CNR1 COBLL1 COL13A1 COL4A3 COL5A1 COL8A2 COLGALT2 COXFA4L2 CPA4 CPPED1 CRABP2 CSDC2 CSMD2 CTF1 CTSC CTSD CTSL CTXN1 CYFIP2 CYS1 DCHS1 DCLRE1B DHRS3 DLC1 DNA2 DPT DPYSL3 DUSP5 EEIG1 EFNB2 EFR3B EGFL7 EGR3 EIF4EBP1 ELFN1 EMP2 ENPP1 EPB41 EPGN EPHB1 EPHB2 ERGIC1 ERN1 ETS2 EXT1 F2RL2 FAIM2 FBN2 FEN1 FGD5 FGF9 FMO3 FNDC1 FNDC5 FOXD1 FOXP1 FRAS1 FRZB FST FZD7 FZD8 G6PD GABRE GALNT13 GALNT16 GAS7 GATA6 GDNF GFRA2 GINS2 GINS4 GJC2 GLIS2 GLUL GPC6 GPD1L GPR68 GPRC5C GPT2 GPX3 GRIA1 GRID1 GRIN2A GUCY1A2 HEG1 HES6 HES7 HEYL HIF3A HIGD1A HIP1 HIPK2 HMOX1 HOMER2 HOXC13 HUNK IGDCC4 IGF1 IGF2 IGFBP5 IGSF3 IL11 IL17RD IL1B IL1RN IL20RB IL36R INHBA INHBB INHBE INKA2 INSYN1 INSYN2B IRAG1 ISLR2 ITGA11 ITGB3 ITGB8 ITSN1 JAG2 JMY JUND JUP KALRN KCNB1 KCNG1 KCNH1 KCNJ9 KCNK3 KCNMA1 KCTD15 KIAA0040 KIAA1549 KIAA1549L KIAA1671 KIF24 KIRREL3 KLF2 KLF4 KLF6 KLHDC7B LANCL2 LARP6 LAYN LDLRAD3 LEF1 LEP LFNG LIF LINGO1 LMOD1 LMTK1 LOC105373989 LOXL2 LPL LRATD2 LRRC49 LRRC73 LRRN4CL LSP1 LY6K LYPD1 MAB21L3 MAFG MAP1A MAP2K6 MAPK8IP1 MAPRE3 MARCHF10 MARCHF8 MCF2L MEGF6 MEX3B MFGE8 MFNG MKI67 MN1 MOB3B MSC MXRA5 NBPF20 NCAPH NGEF NGF NIBAN1 NKD1 NOG NPNT NPY2R NTRK3 NUAK1 NXPH3 NXPH4 OPCML OSGIN1 P2RX1 P2RX6 PANK1 PAPPA2 PARM1 PCSK9 PDIA2 PER2 PER3 PGF PHC2 PHYHD1 PI16 PIANP PITPNM2 PKNOX2 PKP1 PLEKHG5 PLEKHG6 PLK3 PLPP2 PLSCR2 PLXDC1 PLXNA2 PLXNA4 PMEPA1 PNMA6A PPM1E PPP2R2C PRAG1 PRDM16 PRELP PRSS12 PSCA PSRC1 PTGFRN PTK2B PTPDC1 PTPRE PTPRF QSOX1 RAB11FIP4 RAP2B RAPGEF5 RASSF2 RASSF4 RBPMS2 RCSD1 REPS2 RERG RGS7BP RHOJ RHPN1 RIMS3 RIPOR3 RNF144B RNF150 RNF187 RSPO1 SARM1 SCD SCUBE3 SDC1 SELPLG SEMA3B SEPTIN1 SERPING1 SESN2 SH2D4A SH3RF3 SHB SHISAL1 SHMT2 SKA3 SLA SLC16A12 SLC17A9 SLC19A3 SLC1A4 SLC22A23 SLC22A3 SLC29A4 SLC38A1 SLC6A9 SLC7A1 SLC7A2 SLIT3 SMAD7 SNX30 SNX9 SORBS1 SOX4 SOX9 SPRY4 SPTBN5 ST6GALNAC3 ST8SIA1 STAC STMN1 STUM STX1B SYNJ2 SYT7 TAFA5 TEF TENM2 THBD THPO THRB THSD4 TICRR TIMP3 TLR4 TMEM158 TMEM164 TMEM26 TMEM268 TMT1B TNFAIP3 TNFSF9 TRAK1 TRIM2 TRIM71 TRNP1 TRPC6 TRPM3 TSHZ2 TTPAL TULP4 TXNIP VTN WNT11 WNT5B WNT9A XPNPEP2 ZBTB16 ZC3H12D ZEB1 ZFP36L2 ZMIZ1 ZNF365 ZNF853
Column: Table_3.XLSX-Sheet1-Dif_mRNA
Caption: obtained a differentially expressed ceRNA network comprising 125 lncRNAs, 41 miRNAs, and 431 mRNAs (**Supplementary Table 3**)  Click here for additional data file

Genes (1257): A2M AARS1 ABCA13 ABCA3 ABCC3 ABCD2 ABCG1 ABLIM2 ABLIM3 ACAN ACKR1 ACKR2 ACKR3 ACSL1 ACSS1 ADAM12 ADAM19 ADAM22 ADAMTS4 ADAMTS6 ADARB1 ADCY1 ADCY8 ADGRB2 ADGRG6 ADGRL1 ADH1A ADH1B ADH1C ADM ADM2 ADORA1 ADRA1B ADRA1D AFAP1 AFAP1L1 AFAP1L2 AFF2 AFF3 AIF1L AJUBA AK9 AKNA AKT3 ALCAM ALDH1A1 ALDH2 ALOX15B ALPK2 ALPL AMZ1 ANGPT1 ANGPTL1 ANGPTL2 ANGPTL4 ANKFN1 ANKRD1 ANKRD24 ANKRD34A ANKRD35 ANKRD37 ANKS1B ANLN ANO1 ANO4 ANOS1 ANPEP ANXA13 ANXA2 ANXA6 AOX1 APBB2 APCDD1 APLN APLP1 APOB APOBEC3B APOD APOL3 APP AQP9 AR AREG ARHGAP11B ARHGAP20 ARHGAP26 ARHGAP6 ARHGDIB ARHGEF2 ARHGEF28 ARK2C ARL4C ARMC12 ARMC8 ARMC9 ARRDC2 ARRDC4 ARVCF ASB1 ASF1B ASNS ASPHD2 ASPM ATAD2 ATF4 ATF5 ATP1B1 ATP2B4 ATP6V0E2 ATXN1 AURKA AURKB AVEN AVPI1 AVPR1A AZIN2 B3GNT5 B4GALNT3 B4GALNT4 B9D1 BAALC BACH2 BARD1 BBC3 BCAM BDKRB1 BDKRB2 BDNF BEND7 BEX3 BGN BHLHE22 BHLHE40 BIRC5 BLM BOLA3 BRCA1 BRSK1 BTBD19 BUB1 BUB1B C11orf87 C18orf54 C1QTNF1 C3 C3orf80 C5AR2 C6 C7 CACNA1H CACNB2 CACNB4 CADM1 CADM3 CALCRL CALML6 CAMK1D CAMK2A CAMK2B CAMKK1 CARD10 CAV1 CAV2 CBS CCBE1 CCDC136 CCDC170 CCDC192 CCDC68 CCDC69 CCDC85C CCL13 CCL19 CCL20 CCN4 CCNA2 CCNB1 CCNB2 CCND1 CCND3 CCPG1 CD163 CD163L1 CD34 CD55 CD70 CD82 CD83 CDA CDC20 CDC25C CDC42EP2 CDC45 CDC6 CDCA2 CDCA3 CDCA5 CDCA7 CDCA8 CDH13 CDH2 CDH20 CDK1 CDK18 CDK2 CDK20 CDKL1 CDKN1A CDT1 CEACAM19 CEBPA CEBPG CELSR1 CELSR2 CENPA CENPE CENPF CENPI CENPM CENPU CEP128 CEP152 CEP55 CEP70 CERS4 CERS6 CFAP251 CFD CHAC1 CHI3L2 CHRD CHRDL1 CHST1 CHST2 CHST6 CIB2 CIDEC CIRBP CIT CKAP2 CKAP2L CKS2 CLDN14 CLDN4 CLDN7 CLEC3B CLIC6 CLIP1 CLSPN CLSTN2 CLTCL1 CLU CMKLR2 CMTM8 CNIH3 CNKSR2 CNKSR3 CNNM4 CNR1 CNTNAP4 COBLL1 COL13A1 COL14A1 COL15A1 COL28A1 COL4A3 COL4A4 COL5A1 COL6A6 COL8A2 COLEC12 COLGALT2 COPS8 CORIN CORO1A COXFA4L2 CP CPA4 CPM CPNE7 CPPED1 CRABP2 CRACD CREB5 CRISPLD2 CRLF1 CSDC2 CSF1 CSF3 CSMD2 CST1 CTF1 CTH CTHRC1 CTSB CTSC CTSD CTSF CTSL CTTNBP2 CTXN1 CX3CL1 CXXC5 CYFIP2 CYP4B1 CYP7B1 CYS1 DAB2 DACT1 DACT3 DAW1 DBP DCHS1 DCLK2 DCLRE1B DCN DDIAS DDIT3 DDX24 DENND3 DEPDC1 DEPDC1B DEPP1 DHRS3 DHRS9 DIAPH2 DIAPH3 DIO2 DIO3 DIRAS3 DKK1 DKK3 DLC1 DLG2 DLGAP5 DMKN DMRTA1 DNA2 DNAJB4 DNAJC22 DNAJC6 DNM1 DOCK4 DOK5 DOK6 DPEP1 DPT DPYSL3 DRC3 DSN1 DTL DUSP1 DUSP10 DUSP2 DUSP5 DUSP6 DYNLT5 DYSF ECHDC2 EDNRB EEIG1 EFNB2 EFR3B EGFL7 EGR2 EGR3 EHHADH EID3 EIF3CL EIF4EBP1 ELFN1 ELL2 ELOVL3 EME1 EMP2 ENDOD1 ENDOV ENOX1 ENPP1 ENPP2 ENPP5 EPB41 EPB41L5 EPGN EPHA5 EPHB1 EPHB2 EPHB6 EPPK1 ERCC6L ERGIC1 ERN1 ESCO2 ESPL1 ETNK2 ETS2 ETV4 EVA1C EXO1 EXOSC6 EXT1 F2RL1 F2RL2 FAIM2 FAM107A FAM107B FAM111B FANCD2 FANCI FAT4 FBLL1 FBLN1 FBLN5 FBN1 FBN2 FEN1 FER1L6 FGD4 FGD5 FGF2 FGF5 FGF9 FIBIN FKBP1A FKBP1B FKBP5 FLG FLRT1 FLRT2 FLVCR2 FMO1 FMO2 FMO3 FNBP1L FNDC1 FNDC10 FNDC5 FOXD1 FOXO1 FOXO3 FOXP1 FPR1 FRAS1 FRMD5 FRMPD1 FRZB FST FUCA1 FZD7 FZD8 G6PD GABBR2 GABRE GADD45B GADD45G GALNT12 GALNT13 GALNT15 GALNT16 GAP43 GAS7 GATA6 GCHFR GCLM GCNT1 GDF10 GDF15 GDNF GFOD1 GFRA2 GGT5 GHR GINS1 GINS2 GINS4 GIPC2 GJC2 GK5 GLA GLDN GLI1 GLIPR2 GLIS2 GLRX GLUL GMNN GNAZ GNG8 GPAT3 GPC3 GPC6 GPD1L GPHRA GPM6B GPR68 GPRC5C GPSM2 GPT2 GPX3 GRIA1 GRID1 GRIN2A GTSE1 GUCY1A2 GXYLT2 H1-1 H1-2 H1-3 H1-5 H2AC11 H2AC12 H2AC13 H2AC14 H2AC17 H2AC8 H2AJ H2BC11 H2BC13 H2BC14 H2BC17 H2BC3 H3C1 H3C10 H3C12 H3C2 H3C3 H3C7 H3C8 H4C4 HACD1 HASPIN HCK HECW1 HEG1 HELLS HERPUD1 HES6 HES7 HEYL HIF3A HIGD1A HIP1 HIPK2 HIVEP1 HIVEP3 HJURP HMCN1 HMGA2 HMGN3 HMMR HMOX1 HOMER1 HOMER2 HOPX HOXC13 HPS5 HS3ST3B1 HS6ST1 HS6ST3 HSD11B1 HSPA12B HSPA2 HSPB1 HTR1B HUNK IARS1 ID1 IDS IER5L IGDCC4 IGF1 IGF2 IGF2BP3 IGFBP2 IGFBP5 IGFN1 IGSF3 IKZF2 IL11 IL16 IL17RC IL17RD IL17RE IL18 IL18R1 IL1A IL1B IL1R1 IL1R2 IL1RN IL20RB IL26 IL33R IL36R INHBA INHBB INHBE INKA2 INMT INPP4B INSC INSIG1 INSYN1 INSYN2B IQGAP3 IRAG1 IRAK3 IRX5 ISLR2 ISM1 ITGA10 ITGA11 ITGA5 ITGA9 ITGB3 ITGB8 ITIH5 ITPRIPL1 ITSN1 JAG2 JMY JPT1 JUND JUP KALRN KCNAB1 KCNB1 KCND2 KCNG1 KCNG2 KCNH1 KCNJ9 KCNK3 KCNMA1 KCNS1 KCNS2 KCTD15 KCTD16 KIAA0040 KIAA1549 KIAA1549L KIAA1671 KIF11 KIF14 KIF18A KIF18B KIF20A KIF20B KIF23 KIF24 KIF2C KIF4A KIRREL3 KLF2 KLF4 KLF6 KLHDC7B KLHL33 KNL1 KNTC1 KRT16 KRT18 KRT8 LACC1 LAD1 LAMA2 LAMA3 LANCL2 LARP6 LAYN LDLRAD3 LEF1 LEP LFNG LGR4 LGR5 LHFPL2 LHX9 LIF LINGO1 LMNB1 LMO3 LMOD1 LMTK1 LNX1 LOC101059915 LOC102723750 LOC105369669 LOC105373989 LONP1 LOXL2 LPAR1 LPCAT2 LPL LPXN LRATD2 LRIG3 LRR1 LRRC49 LRRC71 LRRC73 LRRC8B LRRK2 LRRN4CL LSP1 LTBP1 LURAP1L LY6K LYPD1 LYVE1 MAB21L3 MACIR MAD2L1 MAFG MANBA MAOA MAOB MAP1A MAP2 MAP2K6 MAP3K5 MAPK8IP1 MAPRE3 MARCHF10 MARCHF8 MARCKS MATN2 MATN3 MCF2L MCM10 MCM4 MCM6 MCM8 MCTP1 MDGA2 MEGF6 MELK MEST MET METRNL MEX3B MFGE8 MFNG MGAM MGP MICAL2 MIOS MKI67 MKNK2 MLKL MLPH MMD MMP11 MMP16 MMP19 MMP7 MN1 MOB3B MOCOS MSC MT1A MT1E MT1F MT1G MT1H MT1M MT1X MT2A MTHFD1 MTHFD1L MTSS1 MXD1 MXRA5 MYBL1 MYBPHL MYCBP2 MYH15 MYL3 MYO16 MYPN NACAD NAGS NAV2 NBPF20 NCAPG NCAPG2 NCAPH NCKAP5 NDC80 NEBL NEDD9 NEGR1 NEIL3 NEK2 NEK7 NETO2 NEXN NFIL3 NGEF NGF NHS NIBAN1 NID1 NKD1 NOG NOX4 NPNT NPR1 NPR3 NPY2R NQO1 NR1D2 NR1H3 NR2F1 NRCAM NRG1 NRK NT5DC3 NTM NTN4 NTRK3 NUAK1 NUDT14 NUPR1 NUSAP1 NXPH3 NXPH4 OBSCN OIP5 OLFML2B OMD OPCML OPN3 OSBPL8 OSGIN1 OTUD1 OVCH1 P2RX1 P2RX6 PAFAH1B3 PANK1 PAPLN PAPPA2 PARM1 PBK PCDH1 PCDH19 PCK2 PCLAF PCNX2 PCSK1 PCSK6 PCSK9 PDE1C PDGFA PDGFD PDGFRA PDGFRL PDIA2 PDLIM1 PDZRN4 PELI2 PER1 PER2 PER3 PF4 PGF PHC2 PHGDH PHKA1 PHYHD1 PI16 PIANP PIK3R1 PIMREG PITPNM2 PJVK PKMYT1 PKNOX2 PKP1 PLA2R1 PLCB1 PLCE1 PLCXD3 PLEKHA2 PLEKHG5 PLEKHG6 PLK1 PLK3 PLK4 PLPP1 PLPP2 PLSCR2 PLXDC1 PLXNA2 PLXNA4 PMEPA1 PNMA6A POLQ POSTN POU3F3 PPARG PPM1E PPP1R14A PPP1R15A PPP2R2C PRAG1 PRC1 PRDM16 PRELP PRICKLE1 PRKAG2 PRKD1 PROS1 PRR11 PRR15 PRR19 PRRG3 PRSS12 PRUNE2 PSAT1 PSCA PSRC1 PTGER2 PTGER4 PTGFRN PTGS1 PTH1R PTHLH PTK2B PTPDC1 PTPRB PTPRE PTPRF PTPRN PYGL QSOX1 RAB11FIP4 RAB32 RAB39B RAB40A RACGAP1 RAD51 RAET1E RAI2 RAMP1 RANBP3L RAP2B RAPGEF5 RASA4 RASA4B RASD1 RASL10B RASL11A RASSF2 RASSF4 RASSF9 RBP1 RBP4 RBPMS2 RCAN3 RCSD1 RDH10 REPS2 RERG RETREG1 REV3L RFC2 RFC3 RFX2 RGCC RGMB RGS4 RGS7BP RHOH RHOJ RHPN1 RHPN2 RIMS3 RIN3 RIPOR2 RIPOR3 RNASEH2A RNASET2 RNF144B RNF150 RNF180 RNF187 ROS1 RPGR RPS10 RPS6KA5 RRAGD RRM2 RSPO1 RUBCNL RUNX2 RXFP1 S100A4 S1PR3 SAA1 SAA2 SACK1D SALL4 SAMD12 SAMHD1 SARM1 SCD SCNN1A SCRG1 SCUBE3 SDC1 SDC4 SDSL SEC14L2 SEL1L3 SELENBP1 SELENOP SELPLG SEMA3B SEMA3D SEMA5A SEPTIN1 SERAC1 SERINC5 SERPINA3 SERPINF1 SERPING1 SESN2 SEZ6L2 SGCD SGCG SGO2 SH2D4A SH3BP5 SH3D19 SH3RF3 SHB SHC2 SHCBP1 SHISAL1 SHMT2 SKA1 SKA3 SLA SLAMF8 SLC12A8 SLC16A12 SLC17A9 SLC19A2 SLC19A3 SLC1A4 SLC1A5 SLC22A15 SLC22A23 SLC22A3 SLC25A23 SLC26A6 SLC29A4 SLC38A1 SLC38A4 SLC39A8 SLC3A2 SLC40A1 SLC44A1 SLC46A3 SLC4A4 SLC6A9 SLC7A1 SLC7A11 SLC7A2 SLC7A5 SLIT3 SLITRK1 SMAD7 SMAGP SMCO3 SMIM3 SMO SMOC1 SMOC2 SMURF2 SMYD3 SNX25 SNX30 SNX9 SOD2 SORBS1 SORT1 SOX13 SOX4 SOX9 SPAG5 SPAG7 SPC24 SPINT2 SPON1 SPRY1 SPRY4 SPTBN5 SRGN SRPX SRPX2 SRXN1 SSC5D SSH2 ST6GALNAC3 ST8SIA1 STAC STAMBPL1 STARD10 STEAP1 STEAP4 STIL STK17B STK32B STMN1 STMN2 STON1 STUM STX1B STXBP4 SULT1B1 SURF4 SUSD2 SV2A SVEP1 SYNE2 SYNJ2 SYPL2 SYT7 TACC3 TACSTD2 TAFA5 TANC2 TBC1D1 TBC1D4 TBC1D8 TBXAS1 TCEA1 TCEAL1 TCEAL4 TCP11L2 TEF TEK TENM2 TENT5C TET1 THBD THBS2 THPO THRB THSD1 THSD4 TIAM1 TICRR TIMP3 TIMP4 TIPE3 TJP2 TLL1 TLR2 TLR4 TM4SF1 TMC2 TMEFF2 TMEM150C TMEM158 TMEM164 TMEM200C TMEM217 TMEM26 TMEM268 TMEM45A TMEM59L TMEM65 TMT1A TMT1B TMTC1 TMTC2 TNFAIP3 TNFSF9 TNS3 TOMM34 TOP2A TPM1 TPRG1 TPX2 TRAF1 TRAK1 TRB TRIB3 TRIL TRIM2 TRIM7 TRIM71 TRIM9 TRIML2 TRIP13 TRNP1 TRPC3 TRPC6 TRPM3 TSC22D3 TSHZ2 TTK TTLL6 TTPAL TUFT1 TULP4 TXNIP TYMS UBE2C UBL3 ULBP1 ULK1 UNC5B USP53 VCAN VEGFA VIT VLDLR VTN VWCE VWF WARS1 WASF3 WDCP WDHD1 WDR76 WLS WNT11 WNT2 WNT5B WNT9A XPNPEP2 YARS1 YWHAE ZBED3 ZBTB16 ZC3H12C ZC3H12D ZDHHC9 ZEB1 ZFP36L2 ZFPM1 ZHX3 ZMIZ1 ZNF281 ZNF300 ZNF365 ZNF367 ZNF385B ZNF608 ZNF853 ZWILCH ZWINT
Column: Table_2.XLSX-mRNA_DEG-AccID
Caption: 1E, and mRNAs (Figure 1F) are shown. All transcript expression data are presented in **Supplementary Table 2**  Click here for additional data file

Paper: PMC8570085
